Gene lists read by software from the paper's tables and supplementary files (Rummagene). Names were converted to human gene symbols, whatever the organism studied; row order is not kept.

Genes (534): A2M, ABCB1, ABCB11, ABCC1, ABCG2, ACE, ACE2, ACHE, ACP1, ADAM10, ADAM17, ADAMTSL1, ADGRA2, ADIPOQ, AGA, AGER, AGR2, AGR3, AGRN, AGRP, AHSG, ALB, ALDH1A1, ALDH2, ALDH3A2, ALDH9A1, ALPL, ANGPTL4, ANOS1, ANPEP, APAF1, APEX1, APOA1, APOA2, APOB, APOD, APOE, APOH, APP, AR, ARSA, AS3MT, ASIP, ATF6, ATP2A1, ATP2A2, AVP, B2M, B4GALNT1, BACH2, BAX, BCHE, BCL2, BDNF, BMP2, BST2, C1S, C3, C5, C5AR1, C8G, C9, CA4, CACNA2D1, CALR, CANX, CASP3, CASP9, CASR, CAT, CBS, CBX1, CCL2, CCS, CD160, CD28, CD36, CD4, CD47, CD55, CD59, CD79A, CD79B, CD8A, CDC25C, CDK1, CDKN3, CFH, CFI, CGA, CGB3, CGB5, CGB7, CHCHD4, CHGB, CLIC1, CLIC2, CLIC3, CLIC4, CLU, CNP, COL19A1, COL1A1, COL4A1, COL4A2, COMP, COX17, CP, CRELD1, CRELD2, CRIPTO, CRP, CRYAA, CRYGD, CSF1, CST3, CTH, CTLA4, CTNS, CTSC, CTSG, CTSH, CTSL, CXCL8, CXCR4, CYCS, CYGB, CYP2A6, CYP2E1, CYP3A4, DBH, DEFA1, DEFA5, DEFA6, DEFB1, DEFB103B, DEFB4A, DLD, DNAH8, DNAJC10, DPEP1, DRD2, EDN1, EFEMP1, EGF, EGFR, EHMT2, ELANE, ENG, ENOX1, ENOX2, ENTPD3, EPCAM, EPO, EPPIN, EPPIN-WFDC6, ERN1, ERO1A, ERO1B, ERP27, ERP29, ERP44, ERVW-1, ESR1, F10, F11, F12, F2, F2RL1, F3, F5, F7, F8, F9, FAM20C, FASLG, FBLN2, FBN1, FBN2, FBP2, FGA, FGB, FGFR2, FGG, FKRP, FSHB, FURIN, G6PD, GAPDH, GCLC, GDF10, GDF15, GDF2, GDF5, GDNF, GFER, GGCX, GGT1, GH1, GHR, GLP1R, GLRA1, GLRX, GLRX2, GLRX3, GMNN, GP1BA, GP1BB, GP9, GPX1, GPX2, GPX3, GPX4, GPX5, GPX6, GPX7, GPX8, GRK1, GRM1, GSN, GSR, GSS, GSTA1, GSTA2, GSTK1, GSTM1, GSTM2, GSTM3, GSTM4, GSTM5, GSTO1, GSTO2, GSTP1, GSTT1, GSTT2, GSTT2B, GUCA2A, H4C16, HAMP, HDAC9, HEXB, HGF, HIF1A, HLA-A, HLA-B, HLA-C, HLA-G, HMGB1, HMOX1, HP, HPGD, HPGDS, HSD17B10, HSF1, HSP90AA1, HSP90B1, HSPA5, HSPD1, HTT, IAPP, ICAM1, IFI30, IGF1, IGF1R, IGF2, IGFBP1, IGFBP3, IGFBP4, IGFBP6, IKBKG, IL10, IL12A, IL12B, IL12RB1, IL1B, IL2RA, IL3, IL4, IL5, IL6, IL7, INS, INSR, ITGA2B, ITGA3, ITGA4, ITGA5, ITGAV, ITGB1, ITGB3, ITGB7, ITIH4, ITM2B, JAK2, JUN, KCNH2, KDR, KEAP1, KEL, KLK3, KLKB1, KLRB1, KRTAP1-4, KRTAP10-4, KRTAP10-5, LALBA, LCAT, LDLR, LEP, LGALS13, LGALS9, LMAN1, LNPEP, LPA, LPL, LRPAP1, LRRC32, LTBP1, LY96, MAN2B1, MAP3K5, MAPK1, MAPK14, MAPK8, MAPT, MB, MC4R, MDH2, MDM2, MET, MGST1, MICU1, MICU2, MIF, MLYCD, MME, MMP2, MMP9, MMRN1, MPO, MPST, MSRA, MSRB1, MSRB2, MSRB3, MST1, MST1R, MSTN, MTHFR, MTTP, MUC1, MUC16, MUC2, MUC5AC, MUC5B, NAGPA, NDP, NDUFS5, NFE2L2, NFKB1, NGB, NOS3, NOX1, NOX4, NPPA, NPR1, NPR3, NRP1, NTF3, NXN, OGDH, OLR1, OPRD1, OPRM1, OXA1L, OXT, P4HB, PAM, PAPPA, PARP1, PCNA, PCSK9, PDGFA, PDGFB, PDIA2, PDIA3, PDIA4, PDIA5, PDIA6, PDILT, PGK1, PI3, PIGK, PIGR, PIGT, PKM, PLAT, PLAU, PLAUR, PLG, PLK1, PMEL, POFUT1, PRB3, PRDX1, PRDX2, PRDX3, PRDX4, PRDX5, PRDX6, PRG2, PRNP, PROC, PRPH2, PRSS8, PSAP, PTH1R, PTPN1, PTPN11, PTX3, PYROXD1, PYROXD2, QSOX1, QSOX2, RBP4, RETN, RHO, RLN1, RLN2, RLN3, RNASE1, ROM1, RRM1, RRM2, RRM2B, RS1, RTN4, S100B, SAP30L, SCN4B, SCO2, SELENOF, SELENOT, SELP, SERPINC1, SERPINE1, SFRP1, SFTPB, SIT1, SLC3A1, SLC3A2, SLC5A1, SLC7A11, SLC7A8, SLC7A9, SLPI, SMPD1, SOAT1, SOD1, SOD3, SPG7, SUMF1, TAPBP, TARDBP, TCN2, TFF1, TFF2, TFF3, TFRC, TG, TGFA, TGFB1, TGM2, THBD, THBS1, THBS2, THBS3, THPO, TIMM10, TIMM22, TIMM9, TMX1, TMX2, TMX3, TMX4, TNC, TNF, TNFRSF1A, TP53, TPH2, TRAT1, TRH, TRHR, TTN, TTR, TXN, TXN2, TXNDC11, TXNDC12, TXNDC15, TXNDC17, TXNDC2, TXNDC5, TXNDC8, TXNIP, TXNL1, TXNRD1, TXNRD2, TXNRD3, TYMS, UTS2, VCAM1, VDR, VEGFA, VIM, VKORC1, VKORC1L1, VTN, VWF, WFDC1, WFDC10A, WFDC10B, WFDC11, WFDC12, WFDC13, WFDC2, WFDC3, WFDC5, WFDC6, WFDC8, WFDC9, WFIKKN1, WFIKKN2, WNT3A
Column: 41598_2025_3974_MOESM2_ESM.xlsx-Sheet1-Disulfide

Genes (8): CALR, HLA-G, HSPA5, IGF1, LTBP1, NPR3, TFRC, THBS1
Column: 41598_2025_3974_MOESM4_ESM.docx-0-Gene

Paper: PMC12122888
